Paper: PMC3827481
Source: Rummagene, which extracts columns of genes from supplementary tables. Genes are given as human symbols even where the study used another organism, and not in the table's order.

Column: pone.0080725.s003.xlsx-OB_vs_OS_0_3_0_001-Unnamed_1
Caption: osteoblastoma and osteosarcoma (p < 0.001, FDR < 0.01; Figure 2, Tables S2 and **S3**)  Genes with a low expression value in osteoblastoma compared to osteosarcoma. Significance level was set to p<0.001 and FDR (q-value)<0.01.(XLSX)  Click here for additional data file
Genes (47): AURKA AUTS2 BIRC5 CALU CCNB1 CDKN3 CENPA CENPF CKS1B CLIC4 DLGAP5 EIF5 GGH GINS1 GNA13 HAT1 HERC5 HMGB2 HOXA9 IFI44 IGF2BP3 IMPA2 ISG15 ITGA4 ITGB3BP LRIF1 MELK MSH2 MX1 MYBL1 NASP NFIL3 NUSAP1 PBX1 PGK1 PLSCR1 PRC1 PRPF3 PYGL RACGAP1 RRAS2 SMC2 SOD2 STAT1 TPX2 UBA6 USP1

Column: pone.0080725.s002.xlsx-OB_vs_OS_0_3_0_001-Unnamed_1
Caption: different expression between osteoblastoma and osteosarcoma (p < 0.001, FDR < 0.01; Figure 2, **Tables S2**)  Genes with a high expression value in osteoblastoma compared to osteosarcoma. Significance level was set to p<0.001 and FDR (q-value)<0.01.(XLSX)  Click here for additional data file
Genes (86): ABCG2 ACTC1 ADIRF ALDH1A3 ALPL ANK2 ANK3 ANKRD36B AOC2 AOC3 ATRX BAMBI BMP2 BMP4 BPTF C1QTNF1 CA12 CCN6 CCPG1 CDC42BPA CDK5R1 CEMIP CHAD CLU COL18A1 COLEC12 COPZ2 CORIN CPZ CRLF1 CYP1B1 DIO2 DSG2 EIF4G1 FERMT2 FKBP11 GLDC GLG1 GRP HSPA2 IGFBP5 IGFBP6 IL6ST INHBA ITGA10 KCNMA1 KCNN4 KLF13 LAMB2 LOX LRP4 LTBP3 LXN LYPD1 MMP16 MYO6 NBL1 NKTR OLFML1 PAPPA PCSK5 PLA2G5 PLXNB1 PPIG PTGS2 PTPN4 PURA RAMP1 RBP4 RELN SERPINA1 SERPINF1 SLC16A7 SLC20A2 SMAD6 SMPD3 SOCS2 SON SRRM2 SULF1 SVEP1 THBS4 TP53 TP53I11 WASHC4 ZEB1
